Source: Rummagene, which extracts columns of genes from supplementary tables. Genes are given as human symbols even where the study used another organism, and not in the table's order.

Genes (255): ABCE1, ACTG2, ADD1, ADGRA3, ADGRF3, ADGRL3, ADRA2C, AFAP1, AFF3, AGFG1, ALLC, AMER3, ANO7, ANTXR2, APOL1, ARAP2, ARFIP1, ARHGAP25, ASNSD1, ASPNAT, ATAD2B, ATF2, ATOH8, ATP10D, ATP5MC3, ATP8A1, ATRAID, AUP1, B3GALT1, BDH2, BLOC1S4, C1QTNF7, C2orf66, C4orf51, CABS1, CAD, CCDC134, CCDC141, CCDC150, CCNT2, CCSER1, CELF4, CENPE, CENPO, CERKL, CERS6, CHCHD5, CHEK2, CHMP3, CHST10, CIMIP2C, CISD2, CKAP2L, CLIP4, CNOT11, CNOT6L, COLEC11, COX7B2, CPO, CPS1, CRYGA, CSDC2, CSNK1E, CSRNP3, CXCL8, CXCL9, CYP2D6, DAPP1, DCLK2, DENND6B, DNAJB7, DNAJC5G, DYNC1I2, EIF3D, EIPR1, ELF2, ENAM, ENOPH1, EP300, EPHA5, FAM193A, FANCL, FGFR3, FHDC1, FHL2, GABRA4, GABRB1, GABRG1, GALNTL6, GATB, GCKR, GFPT1, GNPDA2, GPR148, GPRIN3, GRAP2, GRIA2, GRK4, GRPEL1, GUCD1, H2AZ1, HAUS3, HELT, HGFAC, HHIP, HIBCH, HNMT, HOXD10, HOXD8, HOXD9, HPSE, HTT, IFT172, IL18R1, IL21, IL37, ISX, KCNJ4, KCNK12, KCTD8, KLHL14, KLHL29, KREMEN1, L3MBTL2, LANCL1, LAP3, LCORL, LGI2, LIMS2, LOC124906010, LONRF2, LOXHD1, LRBA, MAP4K4, MBP, MCM6, MLPH, MMAA, MOB4, MOV10L1, MRPS9, MRTFA, MSANTD1, MSH6, MXD4, MYO18B, NAA11, NABP1, NAGA, NELFA, NEURL3, NFU1, NICOL1, NKX3-2, NMI, NOTO, NRBP1, NXPH2, OPRPN, ORMDL1, OSBPL6, OST4, OTOF, OTOP1, OXER1, PANX2, PAQR3, PCGF3, PES1, PHETA2, PLGLB2, PLK4, POLR2F, PPA2, PPM1G, PPP1R1C, PPP2R2C, PRKG2, PSD4, PTPN18, RAB6C, RAPH1, RBKS, RBM45, RGPD3, RHBDD1, RIT2, RPL31, RPL34, RPS3A, RSAD2, SCD5, SCFD2, SCG2, SEPTIN2, SEPTIN3, SESTD1, SETD7, SH3D19, SH3RF1, SHISA3, SLAIN2, SLC14A1, SLC16A8, SLC25A17, SLC35G4, SLC5A6, SLC75A1, SLC7A11, SLC9B1, SLC9B2, SLIT2, SMAD1, SMARCA5, SMC6, SMIM45, SMR3A, SMTN, SNX17, SORCS2, SP140L, SREBF2, ST13, STK25, STK32B, TBC1D14, TBC1D9, TCF20, TCF7L1, TDRD15, TET2, TIGD4, TMEM150C, TMEM182, TMEM214, TNFRSF13C, TNRC6B, TOB2, TRIP12, TTN, UBE2D3, UCN, USP14, USP46, VRK2, WFS1, XPNPEP3, XPO1, XRCC6, YIPF7, ZC3H8, ZNF280A, ZNF385B, ZNF513, ZSWIM2
Column: 41598_2024_80122_MOESM2_ESM.xlsx-S1-S1_The_results_of_UTMOST_analyses_in_cross-tissue_Discovery

Genes (255): ABCE1, ACTG2, ADD1, ADGRA3, ADGRF3, ADGRL3, ADRA2C, AFAP1, AFF3, AGFG1, ALLC, AMER3, ANO7, ANTXR2, APOL1, ARAP2, ARFIP1, ARHGAP25, ASNSD1, ASPNAT, ATAD2B, ATF2, ATOH8, ATP10D, ATP5MC3, ATP8A1, ATRAID, AUP1, B3GALT1, BDH2, BLOC1S4, C1QTNF7, C2orf66, C4orf51, CABS1, CAD, CCDC134, CCDC141, CCDC150, CCNT2, CCSER1, CELF4, CENPE, CENPO, CERKL, CERS6, CHCHD5, CHEK2, CHMP3, CHST10, CIMIP2C, CISD2, CKAP2L, CLIP4, CNOT11, CNOT6L, COLEC11, COX7B2, CPO, CPS1, CRYGA, CSDC2, CSNK1E, CSRNP3, CXCL8, CXCL9, CYP2D6, DAPP1, DCLK2, DENND6B, DNAJB7, DNAJC5G, DYNC1I2, EIF3D, EIPR1, ELF2, ENAM, ENOPH1, EP300, EPHA5, FAM193A, FANCL, FGFR3, FHDC1, FHL2, GABRA4, GABRB1, GABRG1, GALNTL6, GATB, GCKR, GFPT1, GNPDA2, GPR148, GPRIN3, GRAP2, GRIA2, GRK4, GRPEL1, GUCD1, H2AZ1, HAUS3, HELT, HGFAC, HHIP, HIBCH, HNMT, HOXD10, HOXD8, HOXD9, HPSE, HTT, IFT172, IL18R1, IL21, IL37, ISX, KCNJ4, KCNK12, KCTD8, KLHL14, KLHL29, KREMEN1, L3MBTL2, LANCL1, LAP3, LCORL, LGI2, LIMS2, LONRF2, LOXHD1, LRBA, MAP4K4, MBP, MCM6, MLPH, MMAA, MOB4, MOV10L1, MRPS9, MRTFA, MSANTD1, MSH6, MXD4, MYO18B, NAA11, NABP1, NAGA, NELFA, NEURL3, NFU1, NICOL1, NKX3-2, NMI, NOTO, NRBP1, NXPH2, OPRPN, ORMDL1, OSBPL6, OST4, OTOF, OTOP1, OXER1, PANX2, PAQR3, PCGF3, PES1, PHETA2, PLGLB2, PLK4, POLR2F, PPA2, PPM1G, PPP1R1C, PPP2R2C, PRKG2, PSD4, PTPN18, RAB6C, RAPH1, RBKS, RBM45, RCAN1, RGPD3, RHBDD1, RIT2, RPL31, RPL34, RPS3A, RSAD2, SCD5, SCFD2, SCG2, SEPTIN2, SEPTIN3, SESTD1, SETD7, SH3D19, SH3RF1, SHISA3, SLAIN2, SLC14A1, SLC16A8, SLC25A17, SLC35G4, SLC5A6, SLC75A1, SLC7A11, SLC9B1, SLC9B2, SLIT2, SMAD1, SMARCA5, SMC6, SMIM45, SMR3A, SMTN, SNX17, SORCS2, SP140L, SREBF2, ST13, STK25, STK32B, TBC1D14, TBC1D9, TCF20, TCF7L1, TDRD15, TET2, TIGD4, TMEM150C, TMEM182, TMEM214, TNFRSF13C, TNRC6B, TOB2, TRIP12, TTN, UBE2D3, UCN, USP14, USP46, VRK2, WFS1, XPNPEP3, XPO1, XRCC6, YIPF7, ZC3H8, ZNF280A, ZNF385B, ZNF513, ZSWIM2
Column: 41598_2024_80122_MOESM2_ESM.xlsx-S1-Unnamed_4

Genes (504): AAGAB, ABCD3, ACSBG1, ACTMAP, ADAM19, ADAMTS7, ADAMTSL3, ADAR, ADCY9, ADD1, ADM, ADPGK, AFAP1, AFF4, AGO2, ANAPC10, ANKRD13A, ANKRD18A, AP1G1, AP1M2, AP4M1, APEH, APPL1, ARF4, ARFIP1, ARHGAP29, ARHGAP5, ARHGEF3, ARHGEF5, ARMS2, ASB14, ASH2L, ASTE1, ATP2C1, ATP6V1H, BAG5, BCAR1, BEND5, BLK, BMP1, BSN, C14orf39, C17orf67, C5, CACNB4, CAMK2G, CAPRIN2, CASC3, CCDC171, CCNG1, CCNI2, CCNL1, CCSER2, CD40, CDC20, CDK5RAP1, CENPO, CEPT1, CERS6, CFDP1, CHI3L2, CHIT1, CHRD, CHRNA2, CHRNA3, CHRNA4, CHRNA5, CHRNB4, CHTF8, CIROZ, CKB, CLDN1, CNPY4, CNST, CNTN2, CNTRL, COA8, COG8, COL28A1, COMMD8, COP1, COX11, CPEB3, CRABP1, CTBP2, CTSH, CYB5B, CYFIP2, CYP1B1, CYP2D6, DAG1, DAPK2, DBN1, DEFB134, DENND2D, DENND6A, DESI1, DGKE, DHODH, DHX32, DNAH12, DNAH17, DNAJA4, DNAJC22, DNAJC4, DOCK3, DPH1, DRAM2, DSE, DSP, DSTYK, DVL2, DYNLL1, EFNA5, EIF3C, EIF4E3, EP300, EPHX2, ERAP2, ERBB2, ERI1, ETFA, F3, FAM111B, FAM13A, FAM167A, FAM177A1, FBXL17, FBXO16, FBXO31, FBXO38, FCER1G, FCGR2B, FCGR3A, FCRLA, FDFT1, FER, FEZ2, FGFR3, FLNB, FNDC9, FOXA3, FOXN3, FPGT, GABARAP, GABRA2, GAL3ST4, GCN1, GFPT1, GGACT, GJA4, GJC3, GLYATL1, GNAT1, GNB2, GNGT2, GPRIN3, GPX1, GRB2, GRB7, GRK4, GRM2, GRM3, GRM7, GSDMA, GSDMB, GSDMC, GSTCD, GTF2H2, GUCA1C, HAAO, HAS3, HDC, HECTD2, HGSNAT, HHIP, HMG20A, HMOX2, HPR, HSPA6, HTRA1, HTT, HYKK, IDH3A, IGF1R, IKBIP, IKZF3, IL13, IL17RD, IL18R1, IL1RN, IL4, INKA1, INSYN2B, IP6K1, IP6K2, IQCH, IREB2, IST1, ITGB4, JMJD4, KCNE2, KCNK3, KCTD3, KDM4A, KIF21A, KIF26A, KIF3A, KIF3B, KLC1, KLHDC8B, KLHL25, LAMTOR4, LAT, LEPR, LGMN, LILRB2, LIN54, LINGO1, LIPE, LIX1, LLGL1, LNPEP, LRFN5, LRRC25, LRRN2, MAD1L1, MAMDC2, MAP1LC3B, MAP4K4, MAPK7, MARCHF5, MARK3, MARVELD3, MCM7, MED18, MED21, MED24, MED8, METAP1D, METTL13, MFHAS1, MICAL3, MIOS, MOAP1, MORF4L1, MPL, MPZ, MRPS6, MRPS7, MRPS9, MSRA, MSRB1, MST1, MTMR9, MYO15A, NAGA, NCAM1, NEIL2, NEK11, NEK6, NEK7, NFAT5, NFATC2IP, NFU1, NIBAN1, NICN1, NIP7, NIPAL4, NIT1, NLRP1, NOB1, NOP14, NPIPB9, NPM1, NR2E3, NR2F6, NT5DC1, NTN1, NUDCD2, NUPR1, OLFML2A, OPN5, ORMDL3, OXER1, P4HA2, PANX1, PAQR8, PBX3, PCDHB5, PCDHGA9, PDE12, PDF, PDLIM4, PEAK1, PEX2, PGAP3, PGPEP1L, PGS1, PHACTR4, PHETA2, PHLPP2, PIGF, PIK3C3, PITPNB, PIWIL2, PKD1L3, PLA2G2A, PLD1, PMFBP1, PMM1, POLDIP3, PPA2, PPOX, PPP1R13B, PPP1R14B, PPP1R1B, PPP1R3C, PPP1R3G, PPP1R9B, PRAG1, PRDM6, PRMT6, PRR7, PRRG4, PSD4, PSMA4, PSMD3, PSTPIP1, PTCHD4, PTPRF, PTPRO, PVRIG, PYGB, RAB14, RAB35, RAB42, RABGAP1L, RAD50, RANBP17, RAPGEFL1, RBBP5, RCC1, RCN1, RCN2, RELL2, RERE, RGS12, RHBDL1, RHOA, RHOT1, RHOT2, RIN3, RNF122, RNF123, ROGDI, RPA3, RPL29, RPLP0, RSPO4, SAXO1, SBF2, SDCCAG8, SEC14L4, SEMA6D, SEPTIN3, SEPTIN8, SERF1A, SERGEF, SERPINA6, SERPING1, SH2D7, SH3BP2, SH3D19, SH3RF1, SHMT1, SHROOM1, SKIC8, SKOR1, SLC15A4, SLC20A2, SLC22A3, SLC22A4, SLC22A5, SLC25A17, SLC25A18, SLC2A10, SLC2A4, SLC35F6, SLC35G5, SLC37A3, SLC38A7, SLC45A4, SLC75A1, SLMAP, SMAD3, SMDT1, SNAP47, SNRK, SNTB2, SNX5, SOX15, SOX7, SPATS2, SPINK5, SPINK9, SPNS1, SPOP, ST13, ST3GAL3, STAG3, STARD3, STK10, STUB1, STXBP4, SULT1A4, SULT2B1, SUSD2, SYMPK, SYT2, SZT2, TAF6, TANGO6, TASOR, TBC1D2B, TBC1D3E, TCTA, TEF, TERF2, TET2, THAP9, THG1L, THRA, THSD4, TIE1, TIMM10, TIPARP, TMCC2, TMEM14A, TMEM170A, TMEM184B, TMEM218, TMEM259, TMEM81, TNIP2, TNKS, TNS2, TOM1L1, TOP3A, TP53RK, TPH1, TRAM2, TRAPPC1, TRAPPC14, TRIM25, TRIM35, TRIM38, TRIM45, TRIM73, TRMT10B, TRMT11, TRMT61A, TRPT1, TSC22D4, TSPAN2, TSPAN3, TSPYL4, TUBB2A, TUBB2B, TUFM, TXNL4B, UBA7, UBASH3B, URB1, UROS, USP10, USP17L7, USP4, UTP4, VN1R1, VPS4A, WBP2NL, WEE1, WNT2B, WWC1, XKR6, XPNPEP3, XRCC3, YTHDF2, ZBTB48, ZC3H12D, ZC3H6, ZCWPW1, ZDHHC5, ZFP90, ZFYVE21, ZKSCAN1, ZNF19, ZNF236, ZNF490, ZNF652, ZNF678, ZNF772, ZPBP2
Column: 41598_2024_80122_MOESM2_ESM.xlsx-S2-S2_FUSION_identified_638_significant_genes_associated_with_COPD_Discovery

Genes (507): AAGAB, ABCD3, ACSBG1, ACTMAP, ADAM19, ADAMTS7, ADAMTSL3, ADAR, ADCY9, ADD1, ADM, ADPGK, AFAP1, AFF4, AGO2, ANAPC10, ANKRD13A, ANKRD18A, AP1G1, AP1M2, AP4M1, APEH, APPL1, ARF4, ARFIP1, ARHGAP29, ARHGAP5, ARHGEF3, ARHGEF5, ARMS2, ASB14, ASH2L, ASTE1, ATP2C1, ATP6V1H, BAG5, BCAR1, BEND5, BLK, BMP1, BSN, C14orf39, C17orf67, C5, CACNB4, CAMK2G, CAPRIN2, CASC3, CCDC171, CCNG1, CCNI2, CCNL1, CCSER2, CD40, CDC20, CDK5RAP1, CENPO, CEPT1, CERS6, CFDP1, CHI3L2, CHIT1, CHRD, CHRNA2, CHRNA3, CHRNA4, CHRNA5, CHRNB4, CHTF8, CIROZ, CKB, CLDN1, CNPY4, CNST, CNTN2, CNTRL, COA8, COG8, COL28A1, COMMD8, COP1, COX11, CPEB3, CRABP1, CTBP2, CTSH, CYB5B, CYFIP2, CYP1B1, CYP2B6, CYP2D6, CYP2D7, DAG1, DAPK2, DBN1, DEFB134, DENND2D, DENND6A, DESI1, DGKE, DHODH, DHX32, DNAH12, DNAH17, DNAJA4, DNAJC22, DNAJC4, DOCK3, DPH1, DRAM2, DSE, DSP, DSTYK, DVL2, DYNLL1, EFNA5, EIF3C, EIF4E3, EP300, EPHX2, ERAP2, ERBB2, ERI1, ETFA, F3, FAM111B, FAM13A, FAM167A, FAM177A1, FBXL17, FBXO16, FBXO31, FBXO38, FCER1G, FCGR2B, FCGR2C, FCGR3A, FCRLA, FDFT1, FER, FEZ2, FGFR3, FLNB, FNDC9, FOXA3, FOXN3, FPGT, GABARAP, GABRA2, GAL3ST4, GCN1, GFPT1, GGACT, GJA4, GJC3, GLYATL1, GNAT1, GNB2, GNGT2, GPRIN3, GPX1, GRB2, GRB7, GRK4, GRM2, GRM3, GRM7, GSDMA, GSDMB, GSDMC, GSTCD, GTF2H2, GUCA1C, HAAO, HAS3, HDC, HECTD2, HGSNAT, HHIP, HMG20A, HMOX2, HPR, HSPA6, HTRA1, HTT, HYKK, IDH3A, IGF1R, IKBIP, IKZF3, IL13, IL17RD, IL18R1, IL1RN, IL4, INKA1, INSYN2B, IP6K1, IP6K2, IQCH, IREB2, IST1, ITGB4, JMJD4, KCNE2, KCNK3, KCTD3, KDM4A, KIF21A, KIF26A, KIF3A, KIF3B, KLC1, KLHDC8B, KLHL25, LAMTOR4, LAT, LEPR, LGMN, LILRB2, LIN54, LINGO1, LIPE, LIX1, LLGL1, LNPEP, LRFN5, LRRC25, LRRN2, MAD1L1, MAMDC2, MAP1LC3B, MAP4K4, MAPK7, MARCHF5, MARK3, MARVELD3, MCM7, MED18, MED21, MED24, MED8, METAP1D, METTL13, MFHAS1, MICAL3, MIOS, MOAP1, MORF4L1, MPL, MPZ, MRPS6, MRPS7, MRPS9, MSRA, MSRB1, MST1, MTMR9, MYO15A, NAGA, NCAM1, NEIL2, NEK11, NEK6, NEK7, NFAT5, NFATC2IP, NFU1, NIBAN1, NICN1, NIP7, NIPAL4, NIT1, NLRP1, NOB1, NOP14, NPIPB9, NPM1, NR2E3, NR2F6, NT5DC1, NTN1, NUDCD2, NUPR1, OLFML2A, OPN5, ORMDL3, OXER1, P4HA2, PANX1, PAQR8, PBX3, PCDHB5, PCDHGA9, PDE12, PDF, PDLIM4, PEAK1, PEX2, PGAP3, PGPEP1L, PGS1, PHACTR4, PHETA2, PHLPP2, PIGF, PIK3C3, PITPNB, PIWIL2, PKD1L3, PLA2G2A, PLD1, PMFBP1, PMM1, POLDIP3, PPA2, PPOX, PPP1R13B, PPP1R14B, PPP1R1B, PPP1R3C, PPP1R3G, PPP1R9B, PRAG1, PRDM6, PRMT6, PRR7, PRRG4, PSD4, PSMA4, PSMD3, PSTPIP1, PTCHD4, PTPRF, PTPRO, PVRIG, PYGB, RAB14, RAB35, RAB42, RABGAP1L, RAD50, RANBP17, RAPGEFL1, RBBP5, RCC1, RCN1, RCN2, RELL2, RERE, RGS12, RHBDL1, RHOA, RHOT1, RHOT2, RIN3, RNF122, RNF123, ROGDI, RPA3, RPL29, RPLP0, RSPO4, SAXO1, SBF2, SDCCAG8, SEC14L4, SEMA6D, SEPTIN3, SEPTIN8, SERF1A, SERGEF, SERPINA6, SERPING1, SH2D7, SH3BP2, SH3D19, SH3RF1, SHMT1, SHROOM1, SKIC8, SKOR1, SLC15A4, SLC20A2, SLC22A3, SLC22A4, SLC22A5, SLC25A17, SLC25A18, SLC2A10, SLC2A4, SLC35F6, SLC35G5, SLC37A3, SLC38A7, SLC45A4, SLC75A1, SLMAP, SMAD3, SMDT1, SNAP47, SNRK, SNTB2, SNX5, SOX15, SOX7, SPATS2, SPINK5, SPINK9, SPNS1, SPOP, ST13, ST3GAL3, STAG3, STARD3, STK10, STUB1, STXBP4, SULT1A4, SULT2B1, SUSD2, SYMPK, SYT2, SZT2, TAF6, TANGO6, TASOR, TBC1D2B, TBC1D3E, TCTA, TEF, TERF2, TET2, THAP9, THG1L, THRA, THSD4, TIE1, TIMM10, TIPARP, TMCC2, TMEM14A, TMEM170A, TMEM184B, TMEM218, TMEM259, TMEM81, TNIP2, TNKS, TNS2, TOM1L1, TOP3A, TP53RK, TPH1, TRAM2, TRAPPC1, TRAPPC14, TRIM25, TRIM35, TRIM38, TRIM45, TRIM73, TRMT10B, TRMT11, TRMT61A, TRPT1, TSC22D4, TSPAN2, TSPAN3, TSPYL4, TUBB2A, TUBB2B, TUFM, TXNL4B, UBA7, UBASH3B, URB1, UROS, USP10, USP17L7, USP4, UTP4, VN1R1, VPS4A, WBP2NL, WEE1, WNT2B, WWC1, XKR6, XPNPEP3, XRCC3, YTHDF2, ZBTB48, ZC3H12D, ZC3H6, ZCWPW1, ZDHHC5, ZFP90, ZFYVE21, ZKSCAN1, ZNF19, ZNF236, ZNF490, ZNF652, ZNF678, ZNF772, ZPBP2
Column: 41598_2024_80122_MOESM2_ESM.xlsx-S2-Unnamed_21

Genes (6): GRK4, HTT, PPA2, SLC75A1, TET2, XPNPEP3
Column: 41598_2024_80122_MOESM2_ESM.xlsx-S3-S3_FUSION_identified_7_genes_that_were_significant_in_the_cross-tissue_UTMOST_analysis_Discovery

Genes (71): ACO2, ADD1, AFAP1, ALB, ANAPC10, ARFIP1, ARHGEF38, CABIN1, CCDC134, COMMD8, CSDC2, CXXC4, CYP2D6, CYP2D7, DESI1, EP300, FAM13A, FGFR3, GABRA2, GABRB1, GGT5, GPRIN3, GRK4, GSTCD, HHIP, ID1, LIN54, LRPAP1, MCHR1, MEI1, MICAL3, MSANTD1, NAGA, NELFA, NOP14, PES1, PHETA2, PITPNB, PMM1, POLDIP3, POLR3H, PPA2, RANGAP1, RGS12, SEC14L4, SH3BP2, SH3D19, SH3RF1, SLC25A17, SLC25A18, SLC35E4, SLC75A1, SMDT1, SNU13, ST13, SUSD2, SYNGR1, TEF, TET2, THAP9, THOC5, TMEM184B, TNFRSF13C, TNIP2, TOB2, TRIOBP, VPREB3, WBP2NL, XPNPEP3, XRCC6, ZC3H7B
Column: 41598_2024_80122_MOESM2_ESM.xlsx-S4-Unnamed_2

Genes (392): AAGAB, ABCC11, ABCD2, ABT1, ACSBG1, ADAM12, ADAM19, ADAMTS7, ADAMTSL3, ADD1, AFAP1, AFM, AGER, AGPAT1, AIF1, AMT, ANAPC10, ANKRD44, AP1G1, APEH, APOE, APPL1, ARHGAP29, ARHGAP30, ARHGAP5, ARHGEF3, ARHGEF38, ARMS2, AS3MT, ASH2L, ATF6B, ATP2C1, ATP6V1G2, ATP6V1H, ATXN1, ATXN1L, B4GALT3, BACH2, BAG5, BAG6, BCL11B, BLK, BMP1, BSN, BTAF1, BTN1A1, BTN2A2, C2, CABIN1, CASZ1, CCDC142, CCNI2, CCNL1, CCSER2, CEACAM8, CELF4, CELF6, CFB, CFDP1, CHD3, CHMP2A, CHRNA3, CHRNA4, CHRNA5, CHRNB3, CHRNB4, CHTF8, CIB2, CIB4, CIBAR2, CIROZ, CLDN1, CLU, CNFN, CNPY4, CNTRL, COA8, COG8, COL28A1, COPS4, CPEB3, CSF3, CSNK2B, CTBP2, CYFIP2, CYP1B1, CYP21A2, CYP2A6, CYP2A7, CYP2C8, DAG1, DBH, DBN1, DDAH1, DEFB130A, DEFB134, DENND2D, DENND6A, DGKE, DHODH, DNAH12, DNAJA4, DNAJC4, DNER, DOCK9, DOK1, DSTYK, EFHC1, EGFL8, EHMT2, EPHA5, EPHX2, EPS8L3, ERAP2, ERBB2, ERI1, FAM13A, FAM167A, FAM222A, FANK1, FBXL17, FBXO31, FBXW7, FCGR2A, FCRLA, FER, FNDC9, FOXA3, FOXP1, FRMD3, GABRA2, GABRB1, GATA4, GCN1, GNB5, GPANK1, GPC2, GPSM3, GPX1, GRK4, GSDMA, GSDMB, H1-2, H2BC11, H2BC12, H4C8, HAS3, HESX1, HGSNAT, HIC1, HLA-B, HLA-DPB1, HLA-DQA1, HLA-DQB1, HLA-DRA, HLA-DRB5, HMG20A, HMGN4, HMMR, HPR, HS3ST6, HSPA1B, HSPA6, HTT, HYKK, IDH3A, IL17RD, IL4, IREB2, IRF2BPL, IST1, ITPRID1, ITPRIP, KCNQ2, KCTD11, KDM4B, KIF21A, KIF3A, KLC1, KRI1, KRTAP19-1, LEPR, LIN54, LINGO1, LIPE, LNPEP, LONRF2, LOXL3, LRRC49, LRRN2, LSM2, LY6G6F, LY6G6F-LY6G6D, LYRM4, M1AP, MAML3, MAN2A1, MCHR1, MED24, MED8, MEI1, MFHAS1, MGA, MICA, MORF4L1, MPIG6B, MPL, MRPS7, MRPS9, MSH5, MSRA, MST1, MTFP1, MUC22, NAGA, NCAM1, NEK6, NELFE, NIBAN1, NICN1, NIP7, NIPAL4, NKAIN2, NLGN2, NOL4L, NOP14, NOTCH4, NPRL2, NR2F1, NR2F6, ORMDL3, P4HA2, PAQR8, PBX2, PCDHGC3, PDLIM4, PEAK1, PEX14, PFDN2, PGAP3, PHACTR4, PHETA2, PIK3C2B, PIK3C3, PLAGL2, PMFBP1, POFUT1, POU6F2, PPOX, PPP1R12B, PPP1R13B, PPP1R3A, PPP2R5C, PPT2, PRDX6, PRKCZ, PRR16, PRR7, PRRC2A, PRRT1, PSMA4, PSRC1, PSTPIP1, PTPRO, PVRIG, RAD52, RANBP17, RASGRF1, RASSF6, RBMS3, RBPJ, RCN2, RERE, RHOA, RHOT2, RMDN2, RNF112, RNF217, RNF5, RP1L1, RPLP0, RTKN, SBF2, SCAPER, SCFD2, SDK1, SEC14L2, SEC14L3, SEC14L4, SEC14L6, SEMA6D, SERGEF, SERPINA6, SERPING1, SH2D7, SHMT1, SKIC2, SKIC8, SLC12A2, SLC22A4, SLC22A5, SLC25A17, SLC2A8, SLC35D1, SLC35G5, SLC37A3, SLC44A4, SLC45A1, SLC45A4, SLC75A1, SLCO5A1, SLMAP, SMAD3, SMDT1, SNTB2, SNU13, SP9, SPATA12, SPINK9, SPPL2A, STAG3, STAR, STK10, STN1, SULT1A2, SUSD2, SYN3, SZT2, TAF6, TANGO6, TBC1D2B, TCF19, TCF20, TCTA, TDRD6, TEF, TENM2, TERF2, TET2, TGFB2, THAP10, THAP9, THRA, THSD4, TIE1, TMCC2, TMED6, TMEM170A, TMEM266, TMEM95, TNFAIP8, TNIK, TNKS, TNXB, TOB2, TOMM40, TP53TG3D, TPRG1L, TRAM2, TRIM24, TRIM35, TRIM38, TRMT61A, TRPS1, TRPT1, TSBP1, TSPAN3, TUSC2, USP15, UTP4, VARS1, VPS4A, VWA7, WBP2NL, WDR90, WHR1, WNK1, WNT2B, WNT3A, WWC1, XKR6, XRCC3, ZFHX3, ZFYVE21, ZIC4, ZKSCAN1, ZNF322, ZNF652, ZNF678, ZNF821, ZPBP2, ZRANB1
Column: 41598_2024_80122_MOESM2_ESM.xlsx-S5-S5_MAGMA_gene-based_test_identified_426_significant_genes_associated_with_COPD_Discovery

Genes (394): AAGAB, ABCC11, ABCD2, ABT1, ACSBG1, ADAM12, ADAM19, ADAMTS7, ADAMTSL3, ADD1, AFAP1, AFM, AGER, AGPAT1, AIF1, AMT, ANAPC10, ANKRD44, AP1G1, APEH, APOE, APPL1, ARHGAP29, ARHGAP30, ARHGAP5, ARHGEF3, ARHGEF38, ARMS2, AS3MT, ASH2L, ATF6B, ATP2C1, ATP6V1G2, ATP6V1H, ATXN1, ATXN1L, B4GALT3, BACH2, BAG5, BAG6, BCL11B, BLK, BMP1, BSN, BTAF1, BTN1A1, BTN2A2, C2, CABIN1, CASZ1, CCDC142, CCNI2, CCNL1, CCSER2, CEACAM8, CELF4, CELF6, CFB, CFDP1, CHD3, CHMP2A, CHRNA3, CHRNA4, CHRNA5, CHRNB3, CHRNB4, CHTF8, CIB2, CIB4, CIBAR2, CIROZ, CLDN1, CLN3, CLU, CNFN, CNPY4, CNTRL, COA8, COG8, COL28A1, COPS4, CPEB3, CSF3, CSNK2B, CTBP2, CYFIP2, CYP1B1, CYP21A2, CYP2A6, CYP2A7, CYP2C8, DAG1, DBH, DBN1, DDAH1, DEFB130A, DEFB134, DENND2D, DENND6A, DGKE, DHODH, DNAH12, DNAJA4, DNAJC4, DNER, DOCK9, DOK1, DSTYK, EFHC1, EGFL8, EHMT2, EPHA5, EPHX2, EPS8L3, ERAP2, ERBB2, ERI1, FAM13A, FAM167A, FAM222A, FANK1, FBXL17, FBXO31, FBXW7, FCGR2A, FCRLA, FER, FNDC9, FOXA3, FOXP1, FRMD3, GABRA2, GABRB1, GATA4, GCN1, GNB5, GPANK1, GPC2, GPSM3, GPX1, GRK4, GSDMA, GSDMB, H1-2, H2BC11, H2BC12, H3C1, H4C1, H4C8, HAS3, HESX1, HGSNAT, HIC1, HLA-B, HLA-DPB1, HLA-DQA1, HLA-DQB1, HLA-DRA, HLA-DRB5, HMG20A, HMGN4, HMMR, HPR, HS3ST6, HSPA1B, HSPA6, HTT, HYKK, IDH3A, IL17RD, IL4, IREB2, IRF2BPL, IST1, ITPRID1, ITPRIP, KCNQ2, KCTD11, KDM4B, KIF21A, KIF3A, KLC1, KRI1, KRTAP19-1, LEPR, LIN54, LINGO1, LIPE, LNPEP, LONRF2, LOXL3, LRRC49, LRRN2, LSM2, LY6G6F, LYRM4, M1AP, MAML3, MAN2A1, MCHR1, MED24, MED8, MEI1, MFHAS1, MGA, MICA, MORF4L1, MPIG6B, MPL, MRPS7, MRPS9, MSH5, MSRA, MST1, MTFP1, MUC22, NAGA, NCAM1, NEK6, NELFE, NIBAN1, NICN1, NIP7, NIPAL4, NKAIN2, NLGN2, NOL4L, NOP14, NOTCH4, NPRL2, NR2F1, NR2F6, ORMDL3, P4HA2, PAQR8, PBX2, PCDHGC3, PDLIM4, PEAK1, PEX14, PFDN2, PGAP3, PHACTR4, PHETA2, PIK3C2B, PIK3C3, PLAGL2, PMFBP1, POFUT1, POU6F2, PPOX, PPP1R12B, PPP1R13B, PPP1R3A, PPP2R5C, PPT2, PRDX6, PRKCZ, PRR16, PRR7, PRRC2A, PRRT1, PSMA4, PSRC1, PSTPIP1, PTPRO, PVRIG, RAD52, RANBP17, RASGRF1, RASSF6, RBMS3, RBPJ, RCN2, RERE, RHOA, RHOT2, RMDN2, RNF112, RNF217, RNF5, RP1L1, RPLP0, RTKN, SBF2, SCAPER, SCFD2, SDK1, SEC14L2, SEC14L3, SEC14L4, SEC14L6, SEMA6D, SERGEF, SERPINA6, SERPING1, SH2D7, SHMT1, SKIC2, SKIC8, SLC12A2, SLC22A4, SLC22A5, SLC25A17, SLC2A8, SLC35D1, SLC35G5, SLC37A3, SLC44A4, SLC45A1, SLC45A4, SLC75A1, SLCO5A1, SLMAP, SMAD3, SMDT1, SNTB2, SNU13, SP9, SPATA12, SPINK9, SPPL2A, STAG3, STAR, STK10, STN1, SULT1A2, SUSD2, SYN3, SZT2, TAF6, TANGO6, TBC1D2B, TCF19, TCF20, TCTA, TDRD6, TEF, TENM2, TERF2, TET2, TGFB2, THAP10, THAP9, THRA, THSD4, TIE1, TMCC2, TMED6, TMEM170A, TMEM266, TMEM95, TNFAIP8, TNIK, TNKS, TNXB, TOB2, TOMM40, TP53TG3D, TPRG1L, TRAM2, TRIM24, TRIM35, TRIM38, TRMT61A, TRPS1, TRPT1, TSBP1, TSPAN3, TUSC2, USP15, UTP4, VARS1, VPS4A, VWA7, WBP2NL, WDR90, WHR1, WNK1, WNT2B, WNT3A, WWC1, XKR6, XRCC3, ZFHX3, ZFYVE21, ZIC4, ZKSCAN1, ZNF322, ZNF652, ZNF678, ZNF821, ZPBP2, ZRANB1
Column: 41598_2024_80122_MOESM2_ESM.xlsx-S5-Unnamed_1

Genes (219): ABCE1, ABI2, ADAM23, ADRA2C, AFAP1, AGXT, AIMP1, ANKRD37, APOB, ARFIP1, ARHGEF4, ARL6IP6, ARSA, ASPNAT, ATG4B, ATRAID, B3GNT7, BBS7, BIK, BMPR1B, BPIFC, C22orf42, C2orf92, C4orf51, CAD, CASP6, CCDC85A, CCDC93, CCSER1, CDK15, CFC1B, CHEK2, CHST10, CIMIP4, CLASP1, CNGA3, CROCC2, CRYBA4, CSDC2, CXXC4, CYP20A1, CYS1, CYTIP, D2HGDH, DCHS2, DDX18, DNAH7, DNAJC10, DPP4, DPY30, EFHD1, EIF4E2, EMX1, ENOPH1, EPHA5, FABP2, FAM117B, FAM161A, FAM53A, FASTKD1, FBXO8, FGFRL1, FHIP1A, FKBP1B, FMNL2, FTCDNL1, FZD7, GAL3ST2, GALNTL6, GATB, GCFC2, GGT5, GLI2, GPD2, GPRIN3, GRK4, GSTCD, GYPE, HADH, HAUS3, HHIP, HOXD12, HPGD, HPSE, HTT, ICA1L, IFT172, IGFBP7, IL18R1, IL18RAP, IL37, INHBB, INSIG2, ISX, ITGB6, KATNAL2, KCNJ13, KCNS3, KHK, KIF5C, KLB, LIMS2, LIPT1, LOC124906010, LONRF2, LRPAP1, LYPD6, MAB21L4, MAP4K4, MAPK8IP2, MAPRE3, MAT2A, MCEE, METAP1, MFSD8, MMAA, MSANTD1, MTMR3, MUC7, MXD4, NAB1, NBEAL1, NCAPH, NEDD4L, NEU4, NLRC4, NOL4, NOP14, NPHP1, NPNT, NR4A2, OCIAD2, PDIA6, PDS5A, PGAP1, PIAS2, PIKFYVE, PLA2G12A, PLAC8, PNKD, PNO1, POLR2D, POU3F3, PPA2, PPP6R2, PRKG2, PRR30, PSAPL1, PSTPIP2, QTMAN, RAB27B, RAB36, RABL2B, RAPH1, RBFA, RFX8, RGPD3, RGS12, RHBDD1, RHBDD3, RMC1, RNF149, RTP5, RXFP1, SALL3, SATB2, SCD5, SETD7, SH3BP2, SIX3, SLC30A6, SLC39A10, SLC67A2, SLC75A1, SLC7A4, SLC9A2, SLC9A4, SMAD1, SMAD2, SMARCA5, SMIM21, SMIM43, SNCA, SORCS2, SOWAHC, SPP2, STAP1, STIM2, STK17B, STK32B, TACR1, TBC1D9, TCF4, TFIP11, THOC5, TIGD1, TIGD4, TMEM150C, TMEM18, TMEM182, TNIP3, TRAPPC11, TSPAN5, TXK, TXNDC9, TXNL4A, UBA6, UCN, UCP1, UFSP2, UGDH, UPB1, VWA3B, WDCP, WDPCP, XPO1, YES1, ZC3H8, ZDBF2
Column: 41598_2024_80122_MOESM2_ESM.xlsx-S9-S9_The_results_of_UTMOST_analyses_in_cross-tissue_Validation

Paper: PMC11574126 (part 1 of 2)
